Gene lists read by software from the paper's tables and supplementary files (Rummagene). Names were converted to human gene symbols, whatever the organism studied; row order is not kept.

Genes (43): CXCL5, CCL1, XCL1, CXCL6, CCL16, PPBP, CXCL3, CCL7, CCL19, CXCL9, CCL5, CCL18, CXCL12, CXCL1, CCL27, XCL2, CCL21, CXCL10, CXCL14, CCL3L1, CCL23, CCL13, CCL4, CCL17, CCL28, CCL26, CCL20, CCL2, CCL25, CXCL13, CCL8, CCL14, CCL11, CXCL16, CXCL11, CCL4L1, PF4, PF4V1, CXCL2, CCL24, CXCL8, CCL15, CCL22
Column: 2433-3298-3-3-0182.nxml--Chemokine
Caption: 10 drugs that target the chemokine system had some clinical benefits in RA patients (**Table 3**)  Targeting the Chemokine Systems in Rheumatoid ArthritisCXCL10CCL2CCR1CCX354-C (small molecules)MLN3897 (small molecules)CCR2CCR5AZD5672 (small molecules)UK-427,857 (small molecules)CX3CL1

Genes (17): CXCR2, CXCR3, CCR4, CCR8, CCR10, CCR3, CXCR5, CXCR4, CCR9, XCR1, CCR7, CXCR6, CXCR1, CCR5, CCR2, CCR1, CCR6
Column: 2433-3298-3-3-0182.nxml--Receptor

Paper: PMC7590389
